Gene lists read by software from the paper's tables and supplementary files (Rummagene). Names were converted to human gene symbols, whatever the organism studied; row order is not kept.

Genes (15): CDK5 CDK7 CORO1C CTSB DHCR24 GPX1 GPX4 HMOX1 LAMB3 LAMTOR5 MRPS18A NDUFA13 PCK2 PDCD4 SQSTM1
Column: DataSheet_1.docx-0-Gene
Caption: followed by and LC-MS/MS analysis. Proteomic samples were analyzed by LC-MS/MS as described in **Supplement 1**  Click here for additional data file

Paper: PMC8630681
